Paper: PMC8412126
Source: Rummagene, which extracts columns of genes from supplementary tables. Genes are given as human symbols even where the study used another organism, and not in the table's order.

Column: BPA-31-e12943-s006.xlsx-shared_in_all_4_cases-Table_S2_Variants_observed_in_more_than_2_cases_by_whole_exome_sequencing
Caption: truncation mutation (not registered in COSMIC database), or variants of unknown significance (VUS) (Table **S2**)  TABLE S2 Variants observed in more than two cases by whole exome sequencing  Click here for additional data file
Genes (25): AFAP1L2 ALMS1 ANLN CDK11A CEACAM21 CRLF1 CTU2 DEFB126 EMCN EOMES ERI1 ERICH3 LSR MYLK NCOR2 NUTM2F ORAI1 PRICKLE4 RBM23 RIN3 SBK3 SON SSC5D SYNGR1 ZNF283

Column: BPA-31-e12943-s006.xlsx-shared_in_3_cases-Table_S2_Variants_observed_in_more_than_2_cases_by_whole_exome_sequencing
Genes (35): ACIN1 BCL6B CABLES1 CDKN2AIP COBL COL18A1 DCHS2 DOK3 FOXC1 FOXF2 GLIPR1L2 GOLGA6L2 HAVCR1 HNRNPCL2 HOXD9 IL32 ITPKB KCNN2 KIF20B KRABD5 KRTAP4-8 NOX4 NUCLEOLIN NUDT11 PLK5 RABL2A REXO1 RIC8A SLFN12L TCEAL6 TMIE TUT7 WDR81 ZNF284 ZNF408

Column: BPA-31-e12943-s006.xlsx-shared_in_2_cases-Table_S2_Variants_observed_in_more_than_2_cases_by_whole_exome_sequencing
Genes (79): ADCK5 ADGB ALOX15B ALPI ANHX ANKRD35 ARRDC4 C19orf33 CACNA1A CACNA1B CAPN14 CASP7 CCDC33 CCL4L2 CDAN1 CIMIP2B CLUH CNPPD1 COQ7 CPED1 CR1 CUBN CYP1A1 DDX54 DNAJC28 DYNC2I1 ESF1 FAM149B1 FAT2 FIBIN FNBP4 FSIP2 GAK GEN1 GP6 GPSM1 GRIN2C GRIN3A GSPT1 IGFBP2 IGSF3 IL2RB IRAK1 IST1 JMJD1C KDM6B KRT40 LENG9 MAP1A MAP7D1 MCM10 MSS51 MSX1 NIF3L1 NSMAF OGFOD1 OR13C2 OR1B1 OR6C75 OXA1L PCARE PDE4DIP PLCH2 PPID PRAG1 PTCHD3 RALGAPA2 RNASEH2C SLC22A31 SLC26A1 SRA1 SUPT20HL1 SYNE4 TICAM1 TMC2 TSPYL6 USP36 VILL ZFHX3
